Paper: PMC7820567
Source: Rummagene, which extracts columns of genes from supplementary tables. Genes are given as human symbols even where the study used another organism, and not in the table's order.

Column: mmc2.xlsx-Subtype_I-ensembl_gene_id
Caption: supplementary file II.xlsxSupplementary file II: List of significant gene signatures obtained by correlation analysis of each subtype
Genes (533): PHF21B, KCNC2, SLC6A9, CCDC141, SLC4A11, RASGRP2, EMID1, NT5C1A, FAM162B, DIRAS2, RGS22, LRRFIP1, TTLL11, PLPPR1, GIMAP4, RHEB, HELZ2, CDH12, GLRA1, AGTRAP, NEGR1, COL9A1, CYP3A7, UGT2B11, BCAR1, RAD18, ADA2, FOXR1, AQP1, TMEM196, CNKSR2, LIMK1, DMKN, SH3BP2, GRM7, APCDD1L, NCALD, CUEDC1, RYR2, ZNF492, GNG7, NCR3, IGF1, HIBADH, FLT3, NTRK1, NUP93, TNK2, COQ8A, ATP1B2, GET4, PLK1, KRT17, CST6, PKLR, ZNF114, NKAPL, POU2AF1, COL26A1, CDO1, DUSP26, GJB4, UNC79, PITPNM1, TDRD10, CDH3, SOX11, NEFM, RBM4, BRINP3, DEFB124, BLCAP, ARX, GRIK3, TESPA1, CPE, RSRC1, SNCA, SAMD4B, CA10, ZNG1B, JAM2, PHACTR3, PCDHB14, PPL, CDH18, UBE2H, HMGCLL1, TMCO5A, ZNF835, TRIM65, STAR, SLC8A3, TMEM132E, CDX4, WNT5B, NKX2-3, A2ML1, TAF4, SKAP2, ZFP41, FOXI2, USP17L1, TLL1, GNGT2, GPRASP1, DSCAM, PMEPA1, NECTIN1, COMT, ANGPT1, ADCY1, ERICH3, KCNA2, PLEKHG5, SHISAL2B, NLGN1, RAPGEF5, RCOR1, ANKRD27, ATRNL1, MUC4, PACSIN3, RCN1, QDPR, SHD, EPB41L1, RAB37, ABAT, ATXN2, CD3E, PXN, RIC8B, SHE, CELSR1, PCDHB9, MAN1C1, SNAP91, RHBDD2, SLCO2A1, GIMAP5, GMEB2, CMTM3, SLC6A4, ARHGAP24, TBX21, CIT, PTPRF, PLCH2, PTPRE, TANC2, MCOLN2, WNK3, TXNRD3, GALNT9, ANXA3, CFP, SLC4A10, CDC42BPG, MB, PDAP1, ASCL1, RIPOR1, FAM78A, NELFA, SRRM4, RUNDC3B, MEGF6, NRN1, SH3TC2, CFLAR, ATP2A2, GIMAP1, SATB2, DPYS, SERTM1, ZNF512B, EIF4G1, ELAVL2, SIT1, TMEM132C, NKX2-5, PHYHIPL, DPCD, SLC7A3, SULF2, ZFP82, STPG4, VRTN, UNC13A, GHSR, CRYBG2, TAL1, ZNF385D, VANGL1, ABI3, SERPINA10, PYGL, USP17L4, BRINP2, SAMD3, ITGB4, PDE6D, EMILIN3, EIF3B, NR0B1, SMOC2, ESPN, SLC1A2, ALDH3B1, RAB39B, PCDH10, ZNF135, ELMO1, SLC2A4RG, TUNAR, TPSB2, AKR1A1, ZSWIM5, SPMIP5, COL14A1, ITIH1, VIPR2, SIX1, CABP4, SBNO2, IFITM10, NOL4, ATP2A3, PTPN5, NOSTRIN, B3GAT1, SHANK2, OXGR1, TP53TG3, GLYATL1, PRPF40B, FABP7, CRISPLD1, MEF2C, PLXNB3, DNAH8, MROH6, NTRK3, PEX5L, NOL4L, TMCC1, STEAP3, PIWIL4, CGB7, KLHL33, SNX8, TVP23A, TRPV4, RACGAP1, FANCG, SEMA3F, ESRP2, REM1, NRCAM, HIGD1B, GALNTL6, ABCB9, SLITRK1, CALCB, CDCA3, BCAR3, DGKA, TRPC7, GDAP1L1, OPRM1, CNOT3, DDX25, BHMT2, DIABLO, CD6, METRNL, DBNDD2, IGSF9, AKR1C4, TMEM98, TMEM229A, HFM1, TP73, MLXIPL, YBX3, ZDHHC15, RCAN2, P2RY12, ZMIZ2, CHODL, ESR1, GGA3, SOX17, RBM20, FRRS1L, GRID2IP, FAM107A, PARM1, KIF12, GMDS, JAKMIP1, PLAU, NAP1L2, RNASE13, IGLON5, SPMAP2, TMEM121B, EPS8, IGF1R, RUNX1T1, S1PR1, NPY, IL23R, CHCHD6, LONRF2, LRRC4, GALNT16, ERBB2, ADH1C, BHLHE22, PLEKHN1, ANO1, KCNC1, GUCA1A, SLC12A4, SMCO2, CYP4A11, GSTM5, CIRBP, FRMPD1, CDC45, CNTNAP2, ESPL1, SPOCK1, PPP1R12B, MGAT4B, LSAMP, MLC1, MTCL3, MBOAT7, ASAP1, MYT1L, BCL6, SPX, CEP15, CDH10, APLNR, CLNK, ACSF2, NTF4, SLC35F4, DNAH3, FGF12, EMC1, PER2, ZNF707, GBX1, GFRA2, GCK, RPH3A, SLC4A4, SORCS1, SNTG2, HSD17B2, AKAIN1, MTMR7, GABRA4, CLU, FGD5, AGBL4, CC2D1B, LPIN1, TBC1D9B, EBF1, SLC17A6, PPP1R13L, TKTL1, CACNA1D, GRAMD2B, ZNF98, ACKR5, KLF7, NPHP1, GHRHR, TMEM179, THEMIS, LY6G6C, SLFN12L, CBLN1, RYK, MCHR1, AMER3, ZNF583, CCDC178, PDE1C, MADCAM1, MATN2, SPPL3, SERP2, KCNA6, CD300LG, FGFBP3, CSMD1, GPR18, PLXNA3, GHRL, ACSS1, NCAPG2, EXOSC2, SPTBN2, PNCK, ASXL3, PRLHR, KRT15, PKD1L2, MCM7, GRHL2, PTPRU, FAM133A, ATP2C1, NRXN1, EFCC1, PPFIBP2, NSFL1C, RGS5, MORN1, OLFM1, ADSS1, COL19A1, CCDC85C, SH3TC1, SPG7, OTOGL, RFX8, NOC2L, RASAL3, GPX3, PFKFB4, GRIA4, DNAAF3, LMO3, EVPL, TRIM29, FAM222A, KCTD8, LHX3, PCDH8, ZBTB43, KDM3A, TMEM132D, FEV, HLF, CALY, MAGEH1, HRH1, ABCB1, HOXA3, ITGB5, RNF123, SLC5A1, TBC1D10A, SELE, SPINK2, WSCD1, FXR1, KCNA5, FRMD5, MMP14, HDGF, XKR4, LRRC8E, SCNN1A, SELENOP, ZNF540, CACNB2, SPATA13, GLP2R, THSD1, KDR, ANKS1B, RIMS4, ENTPD1, CAST, ASB2, ZNF660, SCARA5, MARCHF3, LMO7, NAP1L3, TRPC4AP, FLI1, PEX10, RFX6, CUL3, UXS1, RUVBL1, GDAP1, BTLA, TRIM61, PRDM5, BUB1, P2RX2, ADGRD1, ADORA2A, GPR39, PCDH17, NOL3, TNS2, GNB2, TNR, TTLL5, DLG2, KLHL1, DPEP1, ADAM29, GABRG2, ITGB6, PORCN, ADCY4, ADGRG1, SLAMF1, NOTCH3, BAIAP2, NPLOC4, LTA, CRHBP, AFF3, RNF44, DCST2, TRIP13, MFAP4, IL18

Column: mmc2.xlsx-Subtype_I-external_gene_name
Caption: supplementary file II.xlsxSupplementary file II: List of significant gene signatures obtained by correlation analysis of each subtype
Genes (533): NR0B1, PYGL, HMGCLL1, KCNC1, ASAP1, ANKRD27, PLXNB3, RYK, BCAR3, GLP2R, COMT, GPR39, BAIAP2, FLT3, ZSWIM5, TMEM179, FAM222A, LRRC4, GHSR, HOXA3, S1PR1, CCDC178, CACNA1D, ADCY4, TP53TG3, ATXN2, PEX5L, GIMAP5, MEF2C, SRRM4, CDH3, PARM1, ERBB2, ZNF540, TRIP13, ACSF2, MAN1C1, SOX17, DNAH3, USP17L4, IL23R, DPEP1, LMO3, ENTPD1, THSD1, PKLR, STAR, TTLL5, RAPGEF5, TBX21, TNR, SATB2, ARX, GALNTL6, CST6, GNGT2, P2RY12, SORCS1, EPS8, SPMAP2, ZNF512B, NOL4L, SPX, PLCH2, CRYBG2, CABP4, SBNO2, KCNA6, UGT2B11, KDM3A, LSAMP, RCOR1, ZNF135, CPE, PHACTR3, ZNF114, DDX25, CUEDC1, GRHL2, KLF7, GSTM5, PCDH17, SEMA3F, REM1, TBC1D10A, NCAPG2, RIMS4, BRINP2, CMTM3, CEP15, CBLN1, SPG7, GALNT9, AGTRAP, GRAMD2B, BUB1, BCAR1, CA10, PER2, SPMIP5, CLU, SCNN1A, SLC17A6, FGD5, RBM20, OPRM1, ALDH3B1, TMEM132D, ARHGAP24, CCDC141, ITGB5, TRIM29, OLFM1, MMP14, RASAL3, CDH12, HIGD1B, EMILIN3, RAB37, AGBL4, NPHP1, PITPNM1, WNK3, GET4, DPCD, HLF, PTPRF, SLC35F4, MUC4, FAM162B, CNKSR2, SHE, LRRFIP1, IGF1, PRLHR, COL9A1, PHYHIPL, DEFB124, ZNF660, NELFA, PCDH10, RCAN2, PTPRE, MAGEH1, PLXNA3, GBX1, PDE6D, JAKMIP1, ZNG1B, APLNR, PKD1L2, SLFN12L, SPATA13, PLPPR1, SH3BP2, ADH1C, CGB7, CDH10, TPSB2, PLEKHG5, RGS5, TMEM121B, SLC8A3, RAB39B, ACKR5, ATRNL1, DSCAM, CIT, ZFP41, RAD18, DIABLO, CELSR1, SLC4A10, TRPV4, NKX2-3, GDAP1L1, CALCB, ADCY1, PTPN5, WNT5B, GNG7, TNS2, HRH1, RNF123, CDO1, MBOAT7, ZNF385D, GLRA1, TKTL1, IGF1R, PTPRU, DMKN, SMCO2, SLC1A2, LHX3, MLXIPL, ACSS1, EIF3B, ZDHHC15, COQ8A, ESR1, RACGAP1, PRPF40B, MLC1, HELZ2, TP73, EMC1, TTLL11, QDPR, EVPL, GRIA4, PRDM5, MORN1, SLC6A4, CRISPLD1, APCDD1L, RNASE13, BHLHE22, CD300LG, ABAT, ELAVL2, GPRASP1, NKX2-5, SLC4A4, SMOC2, LONRF2, OTOGL, TMEM229A, METRNL, POU2AF1, UXS1, KCTD8, FRRS1L, RSRC1, NOC2L, GRM7, FAM107A, ABCB9, GRIK3, ZNF492, CDC45, CUL3, SCARA5, CCDC85C, FAM78A, BLCAP, CD3E, ASCL1, KIF12, CNOT3, TRPC7, NTF4, VRTN, SLC5A1, DUSP26, SIT1, EBF1, ADA2, STPG4, RBM4, ATP2A2, GABRA4, NTRK3, CRHBP, CFLAR, SKAP2, PPL, FANCG, KLHL1, CYP4A11, MROH6, CAST, FAM133A, LTA, NOSTRIN, AFF3, RUNX1T1, NCALD, SNCA, ZNF835, NRXN1, GIMAP1, PHF21B, ABCB1, ZNF98, GHRL, TMCO5A, P2RX2, TANC2, LPIN1, PMEPA1, SLC12A4, DIRAS2, TMEM196, ANKS1B, NPY, NKAPL, SERTM1, NT5C1A, MTCL3, NPLOC4, LY6G6C, ADSS1, ESPL1, SELE, PDAP1, PPFIBP2, NEFM, FGF12, ASXL3, GCK, SHD, XKR4, LMO7, RASGRP2, RUVBL1, ESRP2, SNTG2, CHCHD6, COL19A1, EPB41L1, GPR18, NOTCH3, HIBADH, SLC4A11, DNAAF3, RNF44, BRINP3, THEMIS, SHANK2, EMID1, ZFP82, ANO1, PLAU, WSCD1, GGA3, ZNF583, TAL1, BCL6, TRPC4AP, ATP2A3, CFP, CNTNAP2, FOXR1, KCNC2, PLK1, ASB2, NLGN1, SLITRK1, NAP1L3, TMCC1, PCDH8, TMEM98, ATP2C1, CDX4, NAP1L2, CD6, NEGR1, ZBTB43, SPOCK1, DNAH8, ERICH3, SH3TC1, AMER3, ADGRD1, RUNDC3B, GIMAP4, ITGB6, RFX6, CALY, MYT1L, NRN1, MEGF6, CACNB2, HFM1, KRT17, TLL1, CLNK, ATP1B2, GHRHR, GDAP1, MGAT4B, ADORA2A, UNC13A, ITGB4, TMEM132C, RGS22, SH3TC2, TBC1D9B, FLI1, BHMT2, VANGL1, SHISAL2B, MCHR1, AQP1, RIC8B, FABP7, GFRA2, AKR1A1, PLEKHN1, NRCAM, MCM7, GALNT16, RHEB, SELENOP, RHBDD2, RYR2, SNAP91, SLCO2A1, GRID2IP, SPTBN2, CYP3A7, ABI3, OXGR1, TESPA1, COL26A1, NCR3, KDR, MFAP4, AKR1C4, KLHL33, PCDHB14, AKAIN1, GMDS, DLG2, GPX3, GUCA1A, EXOSC2, PPP1R12B, GNB2, CDH18, PIWIL4, RPH3A, DGKA, TMEM132E, PORCN, IGSF9, ZMIZ2, TVP23A, PEX10, PPP1R13L, FRMD5, FRMPD1, GLYATL1, EIF4G1, KCNA5, TDRD10, RIPOR1, DPYS, DBNDD2, NUP93, EFCC1, ANGPT1, YBX3, ANXA3, ITIH1, RFX8, SAMD3, KCNA2, CDCA3, NECTIN1, TUNAR, PFKFB4, SPPL3, SIX1, BTLA, A2ML1, JAM2, KRT15, CSMD1, TXNRD3, PCDHB9, PXN, CDC42BPG, SLC2A4RG, B3GAT1, SNX8, PACSIN3, FOXI2, DCST2, SOX11, STEAP3, SULF2, USP17L1, ELMO1, NTRK1, MATN2, LIMK1, ADAM29, SERPINA10, CHODL, NOL4, TRIM65, HSD17B2, IFITM10, NSFL1C, VIPR2, TRIM61, PDE1C, MB, TCEAL6, SLC6A9, NOL3, CC2D1B, ESPN, CIRBP, RCN1, SLAMF1, SERP2, MTMR7, FEV, SAMD4B, ADGRG1, GABRG2, UBE2H, IL18, TAF4, UNC79, TNK2, GJB4, GMEB2, MCOLN2, FXR1, SPINK2, SLC7A3, ZNF707, MADCAM1, HDGF, IGLON5, FGFBP3, PNCK, LRRC8E, COL14A1

Column: mmc2.xlsx-Subtype_II-ensembl_gene_id
Caption: supplementary file II.xlsxSupplementary file II: List of significant gene signatures obtained by correlation analysis of each subtype
Genes (196): KIFC3, HOMER2, NEDD4L, SLC16A11, ENKD1, PLCXD2, MYMX, KDM8, CLCNKB, LRRFIP1, MX2, ELK3, CELA3B, F11, GJC3, TBC1D24, CUZD1, APOBEC2, EEF1D, JADE1, IFT20, HDLBP, MTA2, CXXC5, TSPAN1, SLC25A34, KIAA2012, BAG3, THAP12, GPRC5A, REG1A, NUDT14, MIDEAS, IGFBP2, CELA2B, ZNF710, MT1F, IRAK1BP1, TTLL11, ERP27, CYB5A, STON2, TCIRG1, TECPR1, ADCY9, ERN1, FBXW12, GJB1, PHF19, TMEM72, CLSPN, C4BPA, KLF6, NRTN, CNKSR3, RAP1GAP, TPST2, PHLPP1, ABCA5, CIB4, SLC1A2, NR0B2, CPA1, P4HB, SLC37A4, PDCD4, DOK7, ERC2, RGL3, RPH3AL, CIRBP, IMPA2, TPRN, PRSS3, TTLL7, C5, CELA3A, KCNJ15, KSR1, SLC25A27, KLF15, POMT2, SLC25A22, ISYNA1, PCCA, KIF12, DNASE1, IWS1, PPARGC1A, BPHL, CTRC, EIF3L, AHNAK, SLC25A35, COQ10A, SARM1, SIDT2, PHYHD1, LMF2, MYZAP, PDIA2, AQP12A, IDH2, SRPRB, ASCL5, CAB39, VWA1, SERPINA4, SSR4, CELA2A, CHRD, RAB4A, TDRP, HDAC11, RCN1, CASP9, GBP2, CDC42EP4, VPS51, WNK2, VEPH1, WDR91, SEL1L, GRB10, GPHA2, COL17A1, VTCN1, DEFB1, IGSF11, CTRB2, COQ8A, CCDC141, ACAD10, CUL9, GGACT, BRSK2, SYTL2, HAMP, ADORA1, SLC38A3, CTRL, GGT6, ZNF462, BANF2, OSBPL3, GP2, PIGQ, CHRM3, FGFR4, LMTK1, LOC124900286, CHDH, ETV2, ERI1, NRCAM, GOLGA8B, VILL, FGFR2, PRODH2, EMB, SIRT4, ELAPOR1, ANPEP, PCYT1B, WDR25, TRIM50, IFFO2, AGFG1, PGM1, INPP4B, SERPINA5, LIPC, KASH5, ARHGEF10L, PKD1L2, CEL, RACK1, TMED6, GSG1, EHBP1L1, TPM4, GRAMD1A, CLCNKA, RAB17, PBX1, APOL1, CYP2C8, NR5A2, TRIM29, P2RX1, CMIP, NDE1, SLAIN1, RNF186, MYLK2, RAB26

Column: mmc2.xlsx-Subtype_II-external_gene_name
Caption: supplementary file II.xlsxSupplementary file II: List of significant gene signatures obtained by correlation analysis of each subtype
Genes (195): NEDD4L, RAP1GAP, RAB4A, TTLL7, BAG3, SERPINA5, CYB5A, ISYNA1, LRRFIP1, KLF6, IWS1, ANPEP, EHBP1L1, CTRC, PHF19, NDE1, TPM4, MTA2, PCCA, RPH3AL, CNKSR3, SLC25A34, THAP12, POMT2, SEL1L, RCN1, REG1A, CHRD, COQ10A, CLSPN, GP2, NRTN, NUDT14, SERPINA4, COQ8A, SLC38A3, TTLL11, ETV2, SLC37A4, GJB1, OSBPL3, DOK7, KLF15, BRSK2, CTRL, MIDEAS, ELK3, DEFB1, DNASE1, ERI1, KIF12, AGFG1, TSPAN1, FBXW12, SLC1A2, CELA3A, ARHGEF10L, LIPC, GSG1, IFT20, C5, CUL9, INPP4B, PHLPP1, TMEM72, ERN1, CIRBP, ELAPOR1, CCDC141, CELA2A, PKD1L2, TDRP, EEF1D, TPRN, CPA1, GBP2, KIAA2012, P4HB, ENKD1, TMED6, ADORA1, SRPRB, SLC25A35, IMPA2, IGFBP2, PDIA2, PHYHD1, COL17A1, PLCXD2, IGSF11, LMF2, KIFC3, PRODH2, KSR1, CTRB2, VPS51, MYZAP, SLC16A11, PPARGC1A, TBC1D24, HDLBP, PBX1, TRIM50, CXXC5, BPHL, VILL, RGL3, ERC2, VTCN1, APOBEC2, WDR25, GPRC5A, KASH5, CHRM3, SSR4, CELA3B, VWA1, CHDH, MYLK2, SLC25A22, STON2, RACK1, TCIRG1, EMB, VEPH1, ACAD10, RAB17, PGM1, IDH2, RNF186, PIGQ, KDM8, HAMP, FGFR2, PDCD4, EIF3L, SLAIN1, MX2, MT1F, CMIP, HOMER2, SIRT4, GPHA2, WDR91, ERP27, CAB39, ABCA5, ZNF710, P2RX1, NRCAM, ASCL5, HDAC11, CLCNKA, SARM1, LMTK1, CYP2C8, TRIM29, SLC25A27, C4BPA, BANF2, GJC3, APOL1, ADCY9, IRAK1BP1, NR5A2, SIDT2, F11, GGACT, GGT6, ZNF462, KCNJ15, SYTL2, NR0B2, AQP12A, IFFO2, WNK2, CUZD1, CELA2B, RAB26, CDC42EP4, TECPR1, FGFR4, GRB10, PRSS3, AHNAK, JADE1, MYMX, GRAMD1A, CEL, GOLGA8B, TPST2, CASP9, CLCNKB, PCYT1B, CIB4

Column: mmc2.xlsx-Subtype_III-ensembl_gene_id; mmc2.xlsx-Subtype_III-external_gene_name
Caption: supplementary file II.xlsxSupplementary file II: List of significant gene signatures obtained by correlation analysis of each subtype
Genes (41): DOCK11, DDX3Y, COLEC12, TXLNG, TMSB4Y, NLGN4Y, ZRSR2, ZDHHC15, S1PR1, SLC16A2, SMC1A, MSL3, LAX1, ITM2A, USP9Y, TBL1Y, KDM5D, BTK, PIM2, ZFX, SHROOM4, UTY, XPNPEP2, MAGEH1, PPP1R2C, ZFY, KLHL34, RFTN1, SH3BGRL, PHKA1, FHL1, RPS4Y1, IRAK1, TRAPPC2, CLIC2, EIF1AY, PRICKLE3, ARHGEF6, NAALADL1, TCEANC, CYBB

Column: mmc2.xlsx-Subtype_IV-ensembl_gene_id
Caption: supplementary file II.xlsxSupplementary file II: List of significant gene signatures obtained by correlation analysis of each subtype
Genes (238): RNF128, ZFY, NHS, GFRA2, SYP, NHSL2, F8, FUNDC2, CHST7, ARMCX1, ITM2A, MSN, CYBB, ARMCX2, CCDC22, ANKMY1, PRPS1, HACL2, SIK2, COX7B, OMP, ENOX2, LANCL3, ARAF, FAM3A, TMEM164, AAMP, SLC25A43, ZCCHC18, SLC16A2, C1GALT1C1, EXTL3, AVPR2, ZCCHC12, MPP1, GJB1, PSORS1C1, KLC4, ARRDC2, UBE2A, SHE, WDR13, PGCKA1, AFF2, GPR82, FLAD1, ST14, GRIPAP1, SLC17A7, MIOX, DQX1, ZDHHC9, DACH2, WAS, SMARCA1, NSDHL, MECP2, CUL4B, IGBP1, SCML2, GPRASP2, OR13H1, IL1RN, EIF1AY, BCAR1, ARHGAP6, BCOR, REPS2, STARD8, MORC4, TAFAZZIN, TCEAL4, MVD, EDA, SPIN3, PQBP1, MID1IP1, XK, SPIN2B, SLC44A2, UTY, SRPK3, GCNT3, TAB3, TMEM144, PPFIBP2, MLPH, ATP11C, DDX3Y, ARHGAP32, GAB3, RAB33A, LONRF3, LPCAT4, USP9Y, DLG3, KRT8, GPKOW, ZNF644, NUP62CL, SMAD3, PDZD4, PTPRQ, SLC35A2, KDM5D, COX17, MSL3, TMSB15A, PCBP3, MAGEH1, FAAH2, NADSYN1, PRCP, SCML1, ZBTB33, PGRMC1, SRPX2, AHCYL2, NLGN4Y, MTIF2, PABIR2, NDUFA1, CADM1, NXF3, STXBP4, IQGAP2, DCDC1, GABRE, RBM10, PDZD11, PBX4, MCCC2, EBP, WWC3, ASB12, JARID2, CXorf58, BEX4, ARHGAP15, LACTB2, MAP3K15, USP51, H2AP, CHRDL1, SMIM10, TRMT2B, SLC25A17, MCF2, RNF175, HPRT1, PBDC1, SNX12, SLC25A5, CTNNA2, SLC6A8, HCCS, RNF113A, NPR1, DOCK11, CCDC120, VCAN, RTL5, COL4A5, STK26, GLOD5, L1CAM, EVL, LAMP2, PFKP, SSH3, YIPF6, SECISBP2, FYN, SPECC1L, MAP7D3, SYNPO, MAMLD1, NRP1, PJA1, HDX, DDX43, EFNB1, SH3BGRL, ZDHHC7, CD99L2, FLNA, RPS4Y1, IL1RAPL1, GPRASP3, FAM120C, SMCO4, DNAJB4, MFSD2B, OSGEP, TSG101, FHAD1, GPM6B, BCL11A, PAK3, ZNF275, IL18BP, STEAP2, MAPKBP1, TSPAN7, PGAP2, PRICKLE3, ARHGEF6, CCDC178, RAB9B, PIWIL4, MARCHF3, APEX2, CITED1, DIAPH2, SMIM5, TIMM17B, CTPS2, SYTL5, IGSF1, IDS, NDUFB11, KLHL13, SLC10A3, MIDN, DAZ2, MTMR8, TSEN54, HMGCS2, SLC12A9, STEAP1, TMSB4Y, PTGES2, FHL1, ZFPM2, CASD1, SRPX, ELF4, NPC1L1

Column: mmc2.xlsx-Subtype_IV-external_gene_name
Caption: supplementary file II.xlsxSupplementary file II: List of significant gene signatures obtained by correlation analysis of each subtype
Genes (237): RNF128, APEX2, TMSB15A, RNF113A, AAMP, MID1IP1, KLC4, FLNA, COX17, PDZD11, SLC16A2, L1CAM, REPS2, DDX3Y, GPR82, CHRDL1, NDUFB11, MIDN, NHSL2, NXF3, MCCC2, CASD1, F8, SIK2, LACTB2, IL1RAPL1, ARHGAP6, IL18BP, IGSF1, WAS, PGRMC1, FAM3A, FYN, IDS, CTPS2, WDR13, AFF2, SYNPO, CHST7, PRCP, YIPF6, SLC25A17, ASB12, TAB3, NSDHL, LANCL3, ZFY, SCML2, SMARCA1, HCCS, SSH3, IQGAP2, NLGN4Y, GFRA2, SLC25A43, SLC25A5, GJB1, STEAP2, TMSB4Y, GABRE, MSL3, ARHGEF6, EIF1AY, NUP62CL, NDUFA1, ZBTB33, TMEM164, SPIN3, PRICKLE3, FHL1, RAB9B, ARMCX1, CD99L2, MTMR8, SLC6A8, MVD, PAK3, MAMLD1, ST14, GPRASP2, MIOX, VCAN, ARRDC2, CCDC22, OSGEP, FAM120C, SRPX2, CYP2B6, AHCYL2, TCEAL4, SLC35A2, SECISBP2, OR13H1, HPRT1, UBE2A, SLC10A3, MAGEH1, PDZD4, RTL5, EVL, RAB33A, CYBB, KDM5D, DOCK11, GAB3, CADM1, PBDC1, SRPX, H2AP, C1GALT1C1, ARAF, SMCO4, NPC1L1, SMAD3, RBM10, MPP1, CTNNA2, MORC4, EFNB1, OMP, BEX4, SNX12, TRMT2B, PPFIBP2, GPKOW, PTGES2, DCDC1, MAPKBP1, GRIPAP1, TSG101, NHS, MAP7D3, WWC3, SYP, XK, USP51, SH3BGRL, ZFPM2, KLHL13, RPS4Y1, COL4A5, ARHGAP15, IGBP1, DACH2, ATP11C, CCDC120, HDX, PGAP2, SLC44A2, COX7B, MTIF2, MAP3K15, TSEN54, NRP1, STK26, HMGCS2, LAMP2, CUL4B, SHE, NPR1, GLOD5, BCAR1, ARHGAP32, MCF2, TSPAN7, GCNT3, FUNDC2, PCBP3, STXBP4, EDA, FHAD1, IL1RN, ARMCX2, GPM6B, PSORS1C1, NADSYN1, PRPS1, USP9Y, PJA1, SCML1, SRPK3, EXTL3, SLC12A9, PIWIL4, ENOX2, CITED1, UTY, ANKMY1, GPRASP3, HACL2, PFKP, PQBP1, ELF4, DLG3, FAAH2, CXorf58, ZDHHC9, SPIN2B, SYTL5, BCOR, PBX4, MECP2, ZCCHC12, SLC17A7, ZNF275, STARD8, ZDHHC7, LPCAT4, SMIM5, LONRF3, TMEM144, KRT8, CCDC178, AVPR2, PGCKA1, TIMM17B, DQX1, DDX43, SPECC1L, ZNF644, MFSD2B, MLPH, PABIR2, DNAJB4, PTPRQ, MSN, JARID2, SMIM10, ITM2A, RNF175, DAZ2, BCL11A, ZCCHC18, DIAPH2, STEAP1, EBP, FLAD1

Column: mmc2.xlsx-Subtype_V-ensembl_gene_id
Caption: supplementary file II.xlsxSupplementary file II: List of significant gene signatures obtained by correlation analysis of each subtype
Genes (82): ARX, MECOM, ANKRD22, EIF1AY, GRIA3, NEXMIF, REPS2, NUP62CL, TSPAN7, SRPX, LFNG, ARSD, SYP, SCOC, FAAH2, GPRASP1, FAM120C, NR0B1, PDZD4, BEX1, RAB39B, TM9SF3, GDPD2, PRPS1, TMSB4Y, DLG3, L1CAM, GPRASP3, SMARCA1, PAK3, NTRK1, GPR82, DDX3Y, ACSL5, IQSEC2, TCEAL5, TCEAL2, PNMA3, POF1B, ZCCHC18, DACH2, KDM5D, ASB9, CNKSR2, RNASE1, WNK3, RAB33A, GPRASP2, PCDH19, TSPY2, KRT81, ATP11C, RTL5, GPR34, NAP1L2, MAGEE1, CHRDL1, MAGEE2, MAP3K15, MID1IP1, ZFY, TBL1Y, NRK, RAB9B, GLS, MAP7D2, UTY, CHDH, CD99L2, BEX2, TBC1D16, BEX4, RNF128, SRY, RPS4Y1, PCSK1N, ZNF385D, USP9Y, NLGN4Y, USP51, GABRA3, IGSF1

Column: mmc2.xlsx-Subtype_V-external_gene_name
Caption: supplementary file II.xlsxSupplementary file II: List of significant gene signatures obtained by correlation analysis of each subtype
Genes (83): GDPD2, KRT81, EIF1AY, USP51, FAAH2, TBC1D16, TCEAL5, PCSK1N, MID1IP1, RTL5, SRY, GPR34, TSPAN7, ATP11C, TM9SF3, BEX4, NRK, WNK3, ZNF385D, ACSL5, FAM120C, PCDH19, TMSB4Y, DDX3Y, DLG3, PDZD4, RAB33A, MAGEE1, POF1B, MAGEE2, CHRDL1, KDM5D, LFNG, MAP3K15, ARSD, SCOC, MAP7D2, RPS4Y1, ASB9, BEX2, BEX1, NLGN4Y, ZCCHC18, PRPS1, RAB39B, TBL1Y, GPRASP1, REPS2, NR0B1, PAK3, RNF128, GLS, GABRA3, MECOM, L1CAM, SMARCA1, TCEAL6, IQSEC2, UTY, GPRASP2, TCEAL2, ANKRD22, GPRASP3, ZFY, DACH2, CD99L2, NUP62CL, RNASE1, NAP1L2, IGSF1, NTRK1, GRIA3, NEXMIF, ARX, RAB9B, TSPY2, SRPX, CNKSR2, GPR82, USP9Y, CHDH, PNMA3, SYP
